Gene lists read by software from the paper's tables and supplementary files (Rummagene). Names were converted to human gene symbols, whatever the organism studied; row order is not kept.

Genes (5): CXCR4, PHLPP1, PPP6C, TCF7, YTHDF1
Column: biomolecules-12-01339.nxml--Target_Gene
Caption: potential role of some circRNAs as diagnostic markers for colorectal cancer, as shown in **Table 4**  Roles of circRNAs in colorectal cancerPTBP1, FUS ADARB2TCF7PHLPP1CXCR4PPP6CYTHDF1

Paper: PMC9599102
